Source: Rummagene, which extracts columns of genes from supplementary tables. Genes are given as human symbols even where the study used another organism, and not in the table's order.

Genes (212): ACVR2B, ADAMTS18, ADGRG1, ADRA1B, AFF3, ALDH3B2, ALDH8A1, ALX1, AMER1, AMOT, AMZ1, ANKK1, ANO8, ARHGAP35, ARHGEF9, ARRB1, ARSI, ATMIN, BARX2, BNC2, BTBD9, CAMK2A, CAPN6, CCND1, CDH6, CDIN1, CDKN2B, CDON, CHN2, CLEC1A, COL11A2, COL17A1, COX4I2, CREB3L2, CRH, CSDC2, CSF1R, CYGB, CYP24A1, CYP26B1, DCAKD, DCN, DCX, DLX2, DMRT3, DNAJC15, DNAJC6, DPYSL5, E2F8, EDA2R, EDNRA, EFNB1, EHD3, ELAVL4, ELMOD1, EMX2, ENPP5, EP300, EPAS1, ERP27, ESCO2, EYA1, EYA2, FBRSL1, FGF9, FLNC, FOXN3, GABRP, GDF6, GFRA1, GJB6, GLI2, GLYR1, GNE, GPR173, GRHL2, GRK3, HACD3, HOXC4, HOXD4, HSPB7, IFFO2, IGLON5, IKZF4, INHBA, INSC, IPO9, IRX1, ITGA11, ITGB4, ITGB6, ITIH5, KANK4, KCNJ2, KCNMA1, KIAA1549L, KLK6, KLK7, KLK8, KRT23, KRT5, LATS2, LGI4, LHFPL6, LMX1A, LMX1B, LPL, LRATD1, MAP2, MAP3K2, MAPK10, MATCAP1, MCM8, MDGA1, MMP9, MNT, MTUS2, MUC15, MXD1, MYL2, NALCN, NAV1, NCAN, NCDN, NCK2, NDE1, NDNF, NDST3, NEUROD1, NGFR, NKX2-6, NLGN3, NLK, NOS2, NOX4, NR2F1, OLFM3, OXTR, P3H2, PAPPA2, PAX3, PAX7, PCDHB16, PDE3A, PIK3R1, PLEKHA7, POPDC1, POPDC2, POU4F1, PPARA, PRDM12, PRR15, PTGES, PTN, PURA, RAB33A, RAB3IP, RAB7A, RAMP1, REEP5, RGS4, RMP64, RNF223, RRP15, RUNX1T1, SAMD14, SBK1, SCRG1, SDK2, SENP1, SETDB2, SHB, SIX1, SLC23A2, SLC27A6, SLC31A1, SLC43A3, SLITRK6, SMAD4, SMPX, SNAI2, SNAP25, SNAP29, SNX2, SOWAHA, SOX10, SRD5A3, SRGAP2, TFAP2B, TFAP4, TGFB2, TGM1, THRB, TMEM130, TMEM176A, TMEM176B, TMPRSS4, TNNT3, TP63, TRIM29, TRIM55, TSHZ2, VGLL1, VGLL2, VGLL3, VIT, VTCN1, WNT1, WNT7B, WNT9B, ZEB1, ZRANB1
Column: pone.0122493.s004.xls-Sheet1-S4_Table_Tissue_localization_summary_of_genes_upregulated_in_response_to_DAPT_treatment_using_the_mouse_genomic_database
Caption: genes significantly upregulated by 2 fold using the EMAGE and mouse genomics databases [52] (**S4 Table**)  Tissue localization summary of genes upregulated in response to DAPT treatment using the mouse genomic database.(XLS)  Click here for additional data file

Genes (160): ABCA4, ABCA5, ACKR3, ACSL1, ACTBL2, ACVR2A, ACVR2B, ADAM28, ADAMTS18, ADAMTS6, ADRA1B, ADRA2A, AFF2, AFF3, AIMP1, AKAP4, AKT3, ALDH3B2, ALDH8A1, ALG1, ALOX5AP, ALX1, AMER1, AMOT, AMOTL1, AMZ1, ANK1, ANKK1, ANKRD34B, ANKRD65, ANKS1A, ANO8, ANXA8L1, ARAP2, ARHGAP29, ARHGAP31, ARHGAP35, ARHGEF9, ARID3B, ARRB1, ARSD, ARSI, ASH1L, ATL1, ATMIN, ATP11A, ATP1B1, ATP2C2, ATP6V0A4, BAALC, BACH2, BARX2, BDNF, BEND6, BEND7, BICC1, BMAL1, BMP4, BMP5, BNC1, BNC2, BTBD9, C5, C5orf46, CA3, CACNA1C, CACNA2D2, CACNG4, CALCOCO1, CAMK1G, CAMK2A, CAMK2N1, CAPN6, CASC3, CASQ2, CAST, CAV1, CCBE1, CCDC3, CCDC85A, CCND1, CDH10, CDH6, CDIN1, CDKN2B, CDON, CDS1, CELSR1, CHMP3, CHN2, CHORDC1, CHST11, CLEC19A, CLIC3, CLMN, CNTN4, COL11A2, COL12A1, COL17A1, COL2A1, COL8A2, COX4I2, COXFA4L3, CPE, CPPED1, CRH, CRHBP, CRISPLD2, CSDC2, CSF1R, CSNK1G1, CSRNP2, CSRNP3, CST6, CTHRC1, CTTNBP2, CXCL12, CYGB, CYP24A1, CYP26B1, CYP27C1, CYSLTR2, DCAKD, DCN, DCX, DDHD1, DDX60L, DLGAP4, DLX1, DLX2, DLX3, DMRT3, DNAJC15, DNAJC6, DOCK1, DPYSL5, E2F8, EDA2R, EDNRA, EFNA1, EFNB1, EFNB2, EGFR, EHD3, ELAVL2, ELFN1, ELMOD1, EMP2, EMX2, ENPEP, ENPP5, EOGT, EP300, EPAS1, GRK3, MACIR, ODAPH, POPDC1, RMP64, TCIM
Column: pone.0122493.s001.docx-0-S1_Table_List_of_upregulated_genes_detected_by_transcriptional_profiling_of_ectoderm-specified_hESCs_treated_with_DAPT_versus_Ethanol_for_10_days
Caption: ethanol or DAPT for the entire duration of the differentiation protocol (Fig 1A and **S1**)  List of upregulated genes detected by transcriptional profiling of ectoderm-specified hESCs treated with DAPT versus Ethanol for 10 days.(DOCX)  Click here for additional data file

Genes (151): ADGRG1, DRC11, EPAS1, EPB41L3, EPHB1, EPHB2, EPN3, ERO1A, ERP27, ESCO2, ETV6, EXPH5, EYA1, EYA2, FAM117B, FAM13B, FAM177A1, FBRSL1, FERMT1, FGF9, FGFRL1, FIBIN, FILIP1L, FLNC, FLRT2, FLVCR1, FOXN3, FOXP1, FREM1, FREM2, FRMD6, FUNDC2, FZD6, GABRP, GADD45G, GARNL3, GAS1, GDF6, GFRA1, GLI2, GLIPR1, GLRB, GLYR1, GNAZ, GNE, GPATCH2L, GPBP1L1, GPR161, GPR173, GPR37, GPR63, GPR68, GPR85, GPR87, GPRC5A, GRHL1, GRHL2, GTF2IRD2, H2AJ, HAPLN1, HAVCR2, HEY1, HIVEP3, HMGA2, HMGCLL1, HNMT, HOXC4, HOXC9, HOXD4, HOXD9, HPCAL4, HPS3, HPSE2, HS3ST1, HS3ST4, HSF2BP, HSPB7, HTR1E, IFFO2, IFNLR1, IFT80, IGF2, IGFBP3, IGFBP5, IGLON5, IKZF2, IKZF4, IL17RE, IL1R1, IL36RN, INHA, INHBA, INPP4B, INSC, IPO9, IQCJ-SCHIP1, IRF6, IRF8, IRX1, IRX2, IRX3, ISL1, ITGA11, ITGA4, ITGB4, ITGB6, ITIH5, JAKMIP2, KANK1, KANK4, KANSL1L, KAT6A, KCNE4, KCNH1, KCNJ15, KCNJ2, KCNMA1, KCNQ1, KCTD1, KIAA0040, KIAA1217, KIAA1549L, KIAA1614, KIAA1671, KLF12, KLF7, KLK6, KLK7, KLK8, KLRC2, KRT23, KRT5, L3MBTL4, LAMC2, LAMP2, LARP4B, LATS2, LAYN, LCOR, LDLRAD4, LGALS3, LHFPL6, LIMCH1, LMX1A, LMX1B, LRATD1, LRATD2, MATCAP1, P3H2, SACK1B, USF3
Column: pone.0122493.s001.docx-0-S1_Table_List_of_upregulated_genes_detected_by_transcriptional_profiling_of_ectoderm-specified_hESCs_treated_with_DAPT_versus_Ethanol_for_10_days_3

Genes (164): HACD2, HACD3, LPAR1, LPCAT2, LPL, LPP, LRRC17, LYRM7, LYST, MAML2, MAP1LC3C, MAP2, MAP3K2, MAPK10, MAPK4, MBNL3, MCM8, MDGA1, MECOM, MEDAG, MEF2C, MEGF9, MEIS1, MEIS2, MET, METTL24, MFSD6, MKI67, MME, MMP9, MN1, MNT, MTMR11, MTUS2, MUC15, MUC4, MXD1, MXRA5, MYL2, MYO5A, MYO5B, NALCN, NAV1, NCALD, NCAM1, NCAN, NCDN, NCF2, NCK2, NDE1, NDNF, NDST3, NECTIN4, NET1, NEUROD1, NFATC2, NFIL3, NGFR, NKX2-6, NKX3-1, NLK, NOS2, NOX4, NPR3, NR2F1, NR2F2, NRIP1, NRK, NRXN3, NTRK2, NXPH2, OLFM3, OLFML2A, OLR1, OSBPL9, OTX1, OXGR1, OXTR, P2RY2, P2RY6, PAEP, PAG1, PAPPA2, PATL1, PAX3, PAX6, PAX7, PBRM1, PCDHB16, PCSK1N, PDE1B, PDE3A, PDE4D, PDGFC, PIK3C2A, PIK3R1, PKNOX2, PLA2R1, PLAC8, PLAG1, PLCXD3, PLD5, PLEKHA6, PLEKHA7, PLEKHG1, PLEKHG4B, PLEKHN1, PLP1, PLSCR5, PLXDC2, PLXNA2, POPDC2, PORCN, POU3F2, PPARA, PPP1R13B, PRDM12, PRKCH, PRR15, PRRG4, PRRT4, PRRX1, PSD4, PTGES, PTHLH, PTN, PTPRE, PURA, R3HDML, RAB27B, RAB3IP, RAB7A, RAB9A, RALGAPB, RAMP1, RANBP17, RARA, RASGRF1, RASGRP1, RBBP9, RBFOX1, REEP5, RGS4, RIMS2, RIOX2, ROR1, RPL23A, RPS6KB2, RRAGB, RRP15, RRP7A, RUNX1, RUNX1T1, RYR3, SAMD14, SBK1, SCG2, SCHIP1, SCRG1, SCUBE3, SDK2, SEMA3C, TENT4A, TMT1A
Column: pone.0122493.s001.docx-0-S1_Table_List_of_upregulated_genes_detected_by_transcriptional_profiling_of_ectoderm-specified_hESCs_treated_with_DAPT_versus_Ethanol_for_10_days_6

Genes (163): ITPRID2, NKAIN3, SEMA5B, SENP1, SERPINB7, SERPINB8, SERTAD4, SESN3, SETDB2, SFN, SFRP1, SGMS2, SH2D4A, SH3KBP1, SHB, SIGMAR1, SIM2, SIN3A, SIRPA, SIX1, SLC1A3, SLC1A6, SLC22A5, SLC23A2, SLC24A3, SLC25A6, SLC27A6, SLC31A1, SLC35A3, SLC35F2, SLC41A2, SLC43A3, SLC44A3, SLC4A4, SLC5A12, SLC7A1, SLITRK6, SLN, SMAD4, SMAD9, SMARCA2, SMPX, SMTNL2, SMYD2, SNAI2, SNAP25, SNAP29, SNX2, SORCS2, SOWAHA, SOX10, SPATA6, SPIN1, SPNS2, SPRY4, SRD5A3, SRGAP2, SSBP2, SSPN, STAP2, STARD13, STAT6, STS, STX1B, SULF1, SYNPO2, TACSTD2, TANC2, TANGO2, TBX2, TBX4, TENM2, TEX2, TFAP2A, TFAP2B, TGFB2, TGFBI, TGM1, THRB, THSD4, TIAM2, TMCC3, TMEM106C, TMEM117, TMEM150C, TMEM176A, TMEM176B, TMEM178A, TMEM40, TMPRSS4, TMTC2, TNC, TNFSF15, TNNT3, TNRC6B, TP53I11, TP63, TPM1, TRAF3, TRAF3IP2, TRIL, TRIM13, TRIM2, TRIM29, TRIM55, TSHZ2, TSPAN2, TTI1, TTLL7, TXNL4B, UBD, UBE2J1, UBE2QL1, UBL3, UBLCP1, UBN2, UBQLN4, UNC5C, USP37, VDR, VGLL1, VGLL2, VGLL3, VIPR2, VIT, VPS29, VPS36, VSNL1, VTCN1, VWA2, WNT1, WNT10A, WNT6, WNT7B, WNT9A, WNT9B, WWC1, WWTR1, XAGE2, XKR4, ZBED2, ZC3H12C, ZDHHC20, ZDHHC3, ZEB1, ZEB2, ZFHX3, ZKSCAN8, ZNF112, ZNF235, ZNF264, ZNF382, ZNF449, ZNF501, ZNF503, ZNF516, ZNF521, ZNF618, ZNF738, ZNF850, ZRANB1, ZSWIM1, ZSWIM6
Column: pone.0122493.s001.docx-0-S1_Table_List_of_upregulated_genes_detected_by_transcriptional_profiling_of_ectoderm-specified_hESCs_treated_with_DAPT_versus_Ethanol_for_10_days_9

Genes (163): AADACL3, ABCB6, ABCC2, ABCG1, ABCG2, ABCG4, ABHD12B, ACE, ACE2, ACP5, ACTG2, ACVRL1, ACY1, ADAMTS10, ADAMTS8, ADAMTS9, ADAMTSL2, ADAP1, ADCY2, ADCY8, ADD2, ADM, ADM2, ADORA1, AFP, AGR2, AKR1B10, AKR1B15, AKR1C1, AKR1C3, AKR1D1, ALDH1A1, ALDOC, ALPL, AMBP, AMN, ANKS4B, ANO1, ANPEP, AOC3, AOX1, AP3B2, APOA1, APOA2, APOA4, APOB, APOBEC3D, APOC1, APOC3, AQP10, AQP4, AREG, ARL4D, ART4, ART5, ASGR2, ASPHD1, ASRGL1, ASS1, ATCAY, ATP12A, ATP1A3, ATP2A3, B3GALT1, B4GALNT3, BAIAP2L2, BBS9, BEND4, BEST2, BEX1, BEX5, BGN, BHLHE22, BMP10, BMP2, BRSK2, BSPRY, BTK, C2orf72, C2orf81, C3, CA12, CA2, CA4, CA5A, CA6, CA7, CACNA1E, CADPS, CALB1, CALB2, CAMKV, CAPN13, CAPN14, CAPN15, CBLC, CBR1, CBS, CBX7, CCDC141, CCDC185, CCDC81, CCKBR, CCL26, CCM2L, CD177, CD1D, CD200, CD300E, CD70, CDKN1C, CER1, CHAC1, CHCHD10, CHDH, CHRM3, CHST13, CHST4, CHST8, CILP2, CKB, CKM, CLDN11, CLDN19, CLDN20, CLEC1B, CLEC2B, CLMB, CLMP, CMTM8, CNIH3, CNNM2, COBL, COCH, COL9A2, COL9A3, COLEC11, COLEC12, COQ8A, CPA1, CPN1, CR2, CRABP1, CRLF1, CRYM, CSRP3, CST1, CST2, CST4, CTCFL, CTH, CUBN, CXCL5, DAND5, GDF11, GDF6, GDF7, ITPRID1, KYAT1, METTL25B, ODAD3, S100G, SRARP
Column: pone.0122493.s002.docx-0-S2_Table_List_of_downregulated_genes_detected_by_transcriptional_profiling_of_ectoderm-specified_hESCs_treated_with_DAPT_versus_Ethanol_for_10_days
Caption: DAPT for the entire duration of the differentiation protocol (Fig 1A and S1 and **S2**)  List of downregulated genes detected by transcriptional profiling of ectoderm-specified hESCs treated with DAPT versus Ethanol for 10 days.(DOCX)  Click here for additional data file

Genes (159): ADGRA2, ADGRG7, CYP27A1, CYP4B1, CYP4X1, DAB1, DACT2, DCLK1, DENND1C, DES, DGKK, DIO2, DIO3, DKK4, DLGAP3, DLK1, DNAJC22, DNMT3B, DPEP1, DPEP2, DPEP3, DPP4, DPPA2, DPPA3, DPPA4, DTWD2, DUSP6, DUSP9, DYNC1I1, ECM1, ECSCR, EGF, EGFL7, EGFLAM, ELMO1, ELMO2, ELMO3, ENHO, ENPP1, ENTPD2, ENTREP1, EOMES, EPHA6, ESPN, ETV4, EVX1, EXOC3L2, EXOSC5, F10, F2, FABP1, FADS6, FAM124A, FAM124B, FAM163B, FAM174B, FAM184A, FBLN2, FBXL16, FDXR, FGA, FGB, FGF12, FGF17, FGF19, FGFR3, FGFR4, FGFRL1, FLRT3, FOLR1, FOSB, FOSL1, FOXA1, FOXA2, FOXA3, FOXD1, FOXF1, FOXF2, FOXJ1, FOXQ1, FRY, FRZB, FSHR, FZD4, G0S2, GABRE, GABRQ, GAD1, GAL, GALNT14, GARIN1B, GATA2, GATA4, GATA6, GATM, GBP4, GCHFR, GDF15, GDF2, GDF3, GEM, GFPT2, GGT1, GJA4, GJA5, GJC1, GLYATL2, GLYATL3, GMPR, GNRH2, GPD1, GPR160, GPR176, GPR3, GPR55, GRB7, GREM2, GRID2, GRPR, GSC, HABP2, HAGHL, HAS2, HAVCR1, HCN2, HERC5, HEY2, HHEX, HLA-DQB1, HLA-DRB5, HMOX1, HMOX2, HNF1B, HNF4A, HP, HPGD, HPN, HPR, HRC, HSD11B2, HTR7, ID1, IGFBP6, IGFL3, IGSF1, IGSF5, IGSF9B, IHH, IL6R, LARGE2, LMNTD1, MCRIP2, NALF1, NALF2, PLAAT5, RIPOR2, SACK1F, TAFA5, TENT5C
Column: pone.0122493.s002.docx-0-S2_Table_List_of_downregulated_genes_detected_by_transcriptional_profiling_of_ectoderm-specified_hESCs_treated_with_DAPT_versus_Ethanol_for_10_days_3

Genes (153): ARFGEF3, ASPNAT, CARMIL3, CDHR1, CNMD, DCHS2, INHBE, IQGAP2, ITLN2, KCNC4, KCNF1, KCNK12, KCNK5, KCNS1, KCNS3, KCNV1, KDR, KEL, KIF12, KIF1A, KLHL6, KLKB1, KLRG2, KYNU, LAPTM4B, LARP7, LCN10, LCN15, LDB2, LEFTY1, LGALS1, LGALS2, LGALS3, LGALS4, LGI2, LHX1, LHX8, LPAR3, LRAT, LRP8, LRRC32, MAGEA4, MAL2, MANEAL, MASP1, MASP2, MAT1A, MIXL1, MLXIPL, MMP1, MMP2, MMP25, MMP3, MNX1, MOCOS, MPP1, MRGPRF, MRM1, MT1E, MT1F, MT1G, MT1H, MT1HL1, MT1X, MT2A, MTTP, MYBPC2, MYCT1, MYEOV, MYH2, MYL3, MYL4, MYO18B, MYO3A, MYOZ2, N4BP3, NAALAD2, NANOG, NCR1, NID2, NKD2, NKX1-2, NMRK2, NODAL, NPAS1, NPNT, NPR1, NPTXR, NTS, NUDT15, OCEL1, ONECUT1, ONECUT2, OPRK1, OR52A1, ORAI1, OSBP2, OVGP1, OXLD1, PABPC4L, PACSIN1, PADI1, PADI3, PALD1, PAPSS2, PARD6A, PARVB, PAX2, PAX3, PAX4, PAX5, PCDH20, PCED1B, PCK2, PCSK9, PDE2A, PDE4A, PDE4B, PDGFRA, PDZD4, PDZK1, PENK, PGF, PGM1, PHC1, PHGDH, PHYHIP, PIF1, PIK3R5, PIM2, PIPOX, PITX2, PLA2G12B, PLA2G3, PLAAT3, PLLP, PLPP7, PLXNB3, PODN, POLR3G, POU5F1, POU5F1B, PPFIA3, PPFIBP2, PPM1N, PPP2R2C, PRAP1, PRKCG, PRKCQ, PROKR1, PROM1, PRSS1, TUNAR
Column: pone.0122493.s002.docx-0-S2_Table_List_of_downregulated_genes_detected_by_transcriptional_profiling_of_ectoderm-specified_hESCs_treated_with_DAPT_versus_Ethanol_for_10_days_6

Genes (164): CATSPERQ, CLTRN, CRIPTO, GALNT17, PRSS35, PTGIR, PTPN5, PTPRN, PXK, RAB17, RAB3A, RAP1GAP, RASD1, RASSF10, RASSF6, RBFOX3, RBP4, RBPMS2, RENBP, RGCC, RGN, RHAG, RHEBL1, RIMKLA, RNASE1, RNASE2, RNASE3, RPP25, RSPO2, RTP1, RYR2, S100A14, S100Z, SBSPON, SCNN1A, SELENOP, SEMG1, SEPHS1, SERPINA1, SERPINB10, SERPINB11, SERPINB9, SERPINE2, SEZ6L2, SFRP5, SH3TC1, SHH, SHISA6, SHISA7, SHISA8, SHOX2, SLC13A4, SLC13A5, SLC16A10, SLC17A9, SLC1A7, SLC22A2, SLC25A18, SLC27A3, SLC29A1, SLC39A4, SLC43A1, SLC44A4, SLC51A, SLC5A9, SLC6A17, SLC6A19, SLCO4A1, SLCO5A1, SLITRK2, SLITRK4, SNAI3, SNCB, SOAT2, SOCS1, SOCS2, SOD3, SOX17, SOX3, SP5, SP6, SP7, SP8, SPARCL1, SPATA13, SPATA16, SPON2, SRPX2, SRRM3, SRY, SSTR1, SSTR2, ST8SIA4, STC1, STEAP1, STEAP1B, STEAP3, SUSD2, SUSD3, SYNPO2L, SYT12, SYT6, SYTL4, SYTL5, TBXT, TCEA3, TCL1B, TCN2, TFF1, TGFBR3, THY1, TLE2, TM4SF1, TM4SF18, TMEM132D, TMEM37, TMEM38A, TMEM52, TMEM59L, TMPRSS11E, TMPRSS2, TNFRSF11A, TNFSF10, TNFSF11, TNFSF9, TNNC1, TPK1, TPPP3, TPST2, TRIM4, TRPA1, TRPM2, TRPM3, TRPM4, TRPM5, TRPV2, TSPAN33, TTR, TUBB2A, TUBB2B, TUBB4A, TYRP1, UAP1L1, UCMA, UGT2B11, UNC13A, UNC93A, UPK1A, USH1C, USP44, VCAN, VENTX, VIL1, VRTN, VTN, VWDE, WNT11, YBX2, ZDHHC23, ZFPM2, ZIC3, ZNF578, ZNF804A, ZYG11A
Column: pone.0122493.s002.docx-0-S2_Table_List_of_downregulated_genes_detected_by_transcriptional_profiling_of_ectoderm-specified_hESCs_treated_with_DAPT_versus_Ethanol_for_10_days_9

Genes (21): ABCA12, ANK1, EDNRB, EFNB1, FERMT1, HPS3, IDUA, LMNA, LMX1B, LPL, MITF, MYO5A, PAX3, PORCN, SCN11A, SLC4A1, SNAI2, TGFB1, TGM1, TP63, WNT7A
Column: pone.0122493.s005.xls-Sheet1-Unnamed_4
Caption: genes that are upregulated with DAPT treatment of ectoderm specified hESCs (Fig 5C and **S5 Table**)  Diseases associated with genes upregulated in response to DAPT treatment using the human-mouse connection.(XLS)  Click here for additional data file

Genes (13): BARX2, BMP10, BNC1, DLX3, EGF, FGF19, GTF3A, IRF6, LHX1, NFATC1, PAX6, POU5F1, TGM1
Column: pone.0122493.s003.docx-0-Homo_sapiens
Caption: SYBR Green kit for 45 cycles. Primers used in these experiments are listed in **S3 Table**  List of Homo sapiens primers used for qRT-PCR analysis.(DOCX)  Click here for additional data file

Paper: PMC4388500
